Paper: PMC12464291
Gene lists read by software from the paper's tables and supplementary files (Rummagene). Names were converted to human gene symbols, whatever the organism studied; row order is not kept.

Column: 41598_2025_18271_MOESM1_ESM.xlsx-Table_S1-Table_S1_A_list_of_Lysosome-related_genes
Genes (890): AAMP ABCA2 ABCB9 ABTB1 ABTB2 ABTB3 ACP2 ACP5 ACR ADRB2 AGA AHCTF1 AHI1 AHR AIRE AMBRA1 AMFR ANAPC1 ANAPC10 ANAPC13 ANAPC2 ANAPC4 ANAPC5 ANAPC7 ANKRD27 AP1B1 AP1G1 AP1G2 AP1M1 AP1M2 AP1S1 AP1S2 AP1S3 AP3B1 AP3B2 AP3D1 AP3M1 AP3M2 AP3S1 AP3S2 APAF1 ARF1 ARK2C ARNT ARPC1A ARPC1B ARRB1 ARSA ARSB ARSG ASAH1 ASB1 ASB11 ASB12 ASB14 ASB15 ASB2 ASB4 ASB6 ASB7 ASB8 ASB9 ATG16L1 ATG16L2 ATG5 ATP10B ATP6AP1 ATP6V0A1 ATP6V0A2 ATP6V0A4 ATP6V0B ATP6V0C ATP6V0D1 ATP6V0D2 ATP6V1H AURKA AZU1 BACH1 BACH2 BARD1 BAZ1A BAZ1B BCL10 BCL6 BCL6B BIRC2 BIRC3 BIRC7 BLOC1S1 BOP1 BPTF BRWD1 BRWD3 BTBD1 BTBD18 BTBD19 BTBD2 BTBD3 BTBD6 BTBD7 BTBD8 BTBD9 BTRC BUB3 C10orf90 C17orf78 CADPS2 CBL CBLB CBLC CBX4 CCIN CCNF CCRL2 CD164 CD63 CD68 CDC16 CDC20 CDC20B CDC23 CDC26 CDC27 CDC40 CDCA3 CFAP251 CFAP44 CFAP52 CFAP57 CHAF1B CHD3 CHD4 CHD5 CHMP1A CHMP1B CHMP2A CHMP2B CHMP3 CHMP4A CHMP4B CHMP4C CHMP5 CHMP6 CHMP7 CIAO1 CISH CLN3 CLN5 CLTA CLTB CLTC CLTCL1 CLVS1 CLVS2 COPA COPB2 CORO1A CORO1B CORO1C CORO2A CORO2B CORO6 CORO7 CORO7-PAM16 CPNE1 CRBN CREBBP CSTF1 CTNS CTSA CTSB CTSC CTSD CTSE CTSF CTSG CTSH CTSK CTSL CTSO CTSS CTSV CTSW CTSZ CUL1 CUL2 CUL3 CUL4A CUL4B CUL5 CUL7 CXCR2 CYLC1 DAW1 DCAF1 DCAF10 DCAF11 DCAF12 DCAF12L1 DCAF12L2 DCAF13 DCAF15 DCAF16 DCAF17 DCAF4 DCAF4L2 DCAF5 DCAF6 DCAF7 DCAF8 DCAF8L1 DCAF8L2 DCUN1D1 DCUN1D2 DCUN1D3 DCUN1D5 DDB1 DDB2 DENND3 DIDO1 DMWD DMXL1 DMXL2 DNAAF10 DNAI1 DNAI2 DNAI3 DNAI4 DNAJC6 DNASE2 DNASE2B DNM2 DPF1 DPF2 DPF3 DPH7 DTL DTX1 DTX3L DTX4 DYNC1I1 DYNC1I2 DYNC2I1 DYNC2I2 E4F1 EED EFCAB8 EIF3I EIPR1 ELOA ELOB ELOC ELP2 EML1 EML2 EML3 EML4 EML5 EML6 ENC1 ENTPD4 EP300 ERCC8 FAM53C FANCL FBH1 FBXL12 FBXL14 FBXL15 FBXL17 FBXL19 FBXL2 FBXL20 FBXL3 FBXL4 FBXL5 FBXL6 FBXL7 FBXL8 FBXO10 FBXO11 FBXO15 FBXO17 FBXO2 FBXO22 FBXO25 FBXO28 FBXO3 FBXO30 FBXO31 FBXO32 FBXO33 FBXO4 FBXO40 FBXO42 FBXO44 FBXO45 FBXO48 FBXO6 FBXO7 FBXO8 FBXO9 FBXW10 FBXW10B FBXW11 FBXW2 FBXW4 FBXW5 FBXW7 FBXW8 FBXW9 FEM1B FEM1C FUCA1 FUS FYCO1 FZR1 GAA GALC GALNS GAN GBA1 GEMIN5 GGA1 GGA2 GGA3 GLA GLB1 GM2A GNB1 GNB1L GNB2 GNB3 GNB4 GNB5 GNPTAB GNPTG GNS GRWD1 GTF2H2C GTF3C1 GTF3C2 GUSB GZF1 HDAC4 HEXA HEXB HGS HGSNAT HIC1 HIC2 HIRA HLA-DOB HLA-DRA HOXB4 HPS1 HPS4 HSPA8 HYAL1 HYAL2 IBTK IDS IDUA IFI30 IFT122 IFT172 IFT80 IGF2R ING1 ING2 ING3 ING4 ING5 INTS12 IRF2BP1 IRF2BPL IVNS1ABP JADE1 KAT2B KAT6A KATNB1 KBTBD12 KBTBD13 KBTBD2 KBTBD3 KBTBD4 KBTBD6 KBTBD7 KBTBD8 KCMF1 KCNE1 KCNE2 KCTD10 KCTD11 KCTD13 KCTD17 KCTD2 KCTD21 KCTD3 KCTD5 KCTD6 KCTD7 KCTD9 KDM2A KDM2B KDM5A KDM5B KDM5C KDM5D KDM7A KEAP1 KIF21A KIF21B KLHL1 KLHL10 KLHL11 KLHL12 KLHL13 KLHL14 KLHL15 KLHL17 KLHL18 KLHL2 KLHL20 KLHL21 KLHL22 KLHL23 KLHL24 KLHL25 KLHL26 KLHL27 KLHL28 KLHL29 KLHL3 KLHL30 KLHL31 KLHL32 KLHL33 KLHL34 KLHL35 KLHL36 KLHL38 KLHL4 KLHL40 KLHL41 KLHL42 KLHL5 KLHL6 KLHL7 KLHL8 KLHL9 KMT2A KMT2B KMT2C KMT2D KNL1 LAMP1 LAMP2 LAMP3 LAPTM4A LAPTM4B LAPTM5 LDB2 LGMN LIPA LLGL1 LLGL2 LNX1 LOC102724159 LONRF1 LONRF2 LONRF3 LRP2 LRR1 LRRC41 LRWD1 LYST LZTR1 M6PR MALT1 MAN2B1 MANBA MAP3K1 MAPKBP1 MARCHF4 MARCHF6 MARCHF9 MCOLN1 MDM2 MED16 MED8 MFSD8 MIB1 MID2 MIOS MKRN1 MLST8 MNAT1 MPO MTF2 MUL1 MYNN MYO7A NACC1 NACC2 NAGA NAGLU NAGPA NAPSA NBEA NBEAL1 NBEAL2 NEDD1 NEU1 NEU4 NEURL2 NEURL3 NLE1 NOL10 NOSIP NPC1 NPC2 NSD1 NSD2 NSD3 NSMAF NSMCE2 NUP37 NUP43 NUP62 NWD1 ODAD2 OSTM1 PAAF1 PAFAH1B1 PAK1IP1 PATZ1 PCGF1 PDLIM2 PDZRN3 PDZRN4 PELI2 PEX12 PEX7 PHF1 PHF10 PHF14 PHF2 PHF21A PHF8 PHIP PHOSPHO2-KLHL23 PHRF1 PIAS1 PIAS4 PIK3R4 PLA2G15 PLAA PLRG1 PML POC1A POC1B PPARG PPIL2 PPP2R2A PPP2R2B PPP2R2C PPP2R2D PPT1 PPT2 PPWD1 PREB PRPF19 PRPF4 PSAP PSAPL1 PWP1 PWP2 RAB14 RAB40A RAB40AL RAB40B RAB40C RAB7A RAB9A RACK1 RAD18 RAE1 RAG1 RAMP2 RAMP3 RANBP2 RASD2 RBBP4 RBBP5 RBBP7 RBX1 RCBTB1 RCBTB2 RFPL4B RHOBTB1 RHOBTB2 RHOBTB3 RICTOR RMND5A RNF103 RNF11 RNF113B RNF114 RNF122 RNF125 RNF126 RNF128 RNF138 RNF139 RNF141 RNF145 RNF148 RNF149 RNF151 RNF157 RNF175 RNF187 RNF212 RNF212B RNF215 RNF222 RNF223 RNF225 RNF25 RNF32 RNF38 RNF39 RNF44 RNF7 RNFT1 RNFT2 RPTOR RRP9 RSPRY1 RWDD3 SART1 SCAF11 SCAP SCARB2 SEC13 SEC31A SEC31B SEH1L SETMAR SFTPD SGSH SH3GL2 SH3RF1 SH3RF2 SHKBP1 SKIC8 SKP1 SKP2 SLC11A1 SLC11A2 SLC17A5 SLX4 SMPD1 SMU1 SNRNP40 SOCS1 SOCS2 SOCS3 SOCS4 SOCS5 SOCS6 SOCS7 SORT1 SPACA3 SPAG16 SPOP SPOPL SPSB1 SPSB2 SPSB4 SRGN SRM SSR3 STC1 STRAP STRN STRN3 STRN4 STS STUB1 STXBP5 STXBP5L SUMF1 TAF3 TAF5 TAF5L TBC1D31 TBL1X TBL1XR1 TBL1Y TBL2 TBL3 TCIRG1 TEP1 THOC3 THOC6 TIAL1 TLE1 TLE2 TLE3 TLE4 TLE6 TMEM183A TMF1 TNFAIP1 TNFAIP3 TOM1 TOM1L1 TPP1 TRAF2 TRAF3IP2 TRAF4 TRAF5 TRIM10 TRIM11 TRIM15 TRIM16 TRIM21 TRIM23 TRIM31 TRIM35 TRIM36 TRIM39 TRIM40 TRIM43 TRIM45 TRIM47 TRIM48 TRIM52 TRIM55 TRIM56 TRIM58 TRIM60 TRIM61 TRIM62 TRIM65 TRIM66 TRIM68 TRIM69 TRIM7 TRIM74 TRIM8 TRIM9 TRIML1 TRPC4AP TSPAN8 TXNDC5 TYR UBE4A UBE4B UBOX5 UBR1 UBR4 UCHL1 UFL1 UHRF2 UPF1 USE1 USP4 USP5 USP6 UTP15 UTP18 UTP4 VAMP2 VAMP4 VAMP7 VAMP8 VHL VPS18 VPS45 WDFY1 WDFY2 WDFY3 WDFY4 WDHD1 WDR1 WDR11 WDR12 WDR13 WDR17 WDR18 WDR20 WDR24 WDR25 WDR26 WDR27 WDR3 WDR31 WDR33 WDR36 WDR37 WDR38 WDR4 WDR41 WDR43 WDR44 WDR45 WDR45B WDR47 WDR48 WDR49 WDR5 WDR53 WDR54 WDR55 WDR59 WDR5B WDR6 WDR62 WDR64 WDR7 WDR70 WDR72 WDR74 WDR75 WDR76 WDR77 WDR81 WDR82 WDR83 WDR86 WDR87 WDR88 WDR89 WDR90 WDR91 WDR97 WDSUB1 WDTC1 WIPI2 WRAP53 WRAP73 WSB1 WSB2 ZBTB1 ZBTB10 ZBTB11 ZBTB14 ZBTB16 ZBTB17 ZBTB18 ZBTB2 ZBTB20 ZBTB21 ZBTB22 ZBTB24 ZBTB25 ZBTB3 ZBTB33 ZBTB34 ZBTB35 ZBTB37 ZBTB38 ZBTB39 ZBTB4 ZBTB40 ZBTB41 ZBTB42 ZBTB43 ZBTB44 ZBTB45 ZBTB46 ZBTB47 ZBTB48 ZBTB49 ZBTB5 ZBTB6 ZBTB7A ZBTB7B ZBTB7C ZBTB8A ZBTB8B ZBTB9 ZC3HC1 ZFP91 ZNF106 ZNRF4 ZSWIM2

Column: 41598_2025_18271_MOESM1_ESM.xlsx-Table_S2-Table_S2_A_list_of_prognostic_Lysosome-related_genes
Genes (10): ANKRD27 AP1S2 BLOC1S1 CLTCL1 HLA-DOB HPS1 IDUA IGF2R LAMP3 NPC1
